Paper: PMC4400640 (part 1 of 3)
Gene lists read by software from the paper's tables and supplementary files (Rummagene). Names were converted to human gene symbols, whatever the organism studied; row order is not kept.

Column: mmc4.xls-Suppl_Table_3A-Human_Ensembl_Gene_ID
Caption: mouse genes thus identified, only 15 human homologs are bound by PDX1 (Figure 3D; **Table S3**)  Table S3. Comparison with Published Datasets
Genes (51): TANC1 ONECUT1 SFRP1 COL1A2 CAPN6 TNFAIP8 CDC7 SUZ12 TNC ITM2A UNC5C SEZ6 PTN GAS1 GJC1 WSB1 ERBB3 ACAN CDKN1C SOX11 NKX6-2 MEST DNAH11 SP4 TCF21 RPRM MYB HBZ IGFBP5 TAC3 MKI67 VNN1 MGST1 PCM1 COL1A1 COL5A2 HBE1 SNAI2 KCNJ8 NR2F1 HBA2 MFAP2 PEG3 HMGA2 MEIS1 DLK1 GAP43 ASPM CHST2 BARX1 PLAGL1

Column: mmc4.xls-Suppl_Table_3A-Gene_Name
Caption: mouse genes thus identified, only 15 human homologs are bound by PDX1 (Figure 3D; **Table S3**)  Table S3. Comparison with Published Datasets
Genes (15): TANC1 MYB NR2F1 WSB1 SP4 TNFAIP8 SFRP1 MEIS1 IGFBP5 MGST1 ASPM COL1A1 ONECUT1 COL1A2 SEZ6

Column: mmc4.xls-Suppl_Table_3B-Human_Ensembl_Gene_ID
Caption: mouse genes thus identified, only 15 human homologs are bound by PDX1 (Figure 3D; **Table S3**)  Table S3. Comparison with Published Datasets
Genes (62): POSTN TPD52 WFDC2 GMEB2 TF PIM2 LINS1 HMGN3 SPAST SERPINB1 NRF1 PLK2 PARM1 MGST1 EPCAM KRT7 CIAO3 ABCG1 ERBB3 NSL1 PCSK2 DAP NKX6-1 SMOC1 ITM2B THUMPD3 NFE2L1 ELAVL1 SLC38A5 RBP4 CLU CCND1 SPINT2 MID1IP1 SMIM14 DSN1 CD9 RTN1 KRT8 CHGB TMEM100 SORT1 CHST2 BLZF1 SLC2A14 UBASH3B SPP1 ANXA4 TSPAN15 CTPS2 CAPSL PTPRG MAPK13 METAP1D NPNT DYNLT3 CDC73 CDH1 TMEM184C CDS2 PAX6 SESN1

Column: mmc4.xls-Suppl_Table_3B-Gene_Name
Caption: mouse genes thus identified, only 15 human homologs are bound by PDX1 (Figure 3D; **Table S3**)  Table S3. Comparison with Published Datasets
Genes (20): ANXA4 SMOC1 DYNLT3 SORT1 ITM2B SPINT2 MAPK13 SERPINB1 WFDC2 POSTN PARM1 CD9 CDH1 RTN1 CDC73 TF METAP1D CLU TMEM100 MGST1

Column: mmc4.xls-Suppl_Table_3D-Human_Ensembl_Gene_ID
Caption: mouse genes thus identified, only 15 human homologs are bound by PDX1 (Figure 3D; **Table S3**)  Table S3. Comparison with Published Datasets
Genes (533): RAB10 GTF2B RAF1 GPCPD1 CYP4X1 GRIP1 RAB21 ARL4D RPS23 CDH8 ATP7A SEC61A1 RAMP1 XRN2 PCDHGC5 ALG8 ESRRB TPGS1 DEPTOR LYRM7 PCYT1B ZNF43 RPS6KA2 NXN RASA3 TGIF2-RAB5IF MPHOSPH10 RBM14 ELOC ITM2C EPC1 PBX1 TCEA1 BOLA1 RFX3 SNTG1 TUBA1A H3C13 PCLO PUM3 CLCN5 CNTROB MARK2 HUWE1 ZEB2 MED19 RELN PDE4B UFC1 MYH9 TMEM209 ZFHX3 UBA1 H2AC25 MEOX2 RETREG1 NEUROD1 PROSER3 GET1 PIK3C2G STC1 PPM1B PI4K2B TLN1 EIF2AK3 LPAR4 ABCF3 ZBTB3 SLC20A2 ATG9A DISP2 ZBED8 FBL ZCCHC8 TMEM106C COL25A1 MRTFB FNTB MTRES1 ST18 B4GALT3 SKAP2 SEMA3D INCENP FYN EPB41 PRKCA NKX2-2 PLCB1 ATP5F1B MTCH2 IL1R1 TMEM178B RDH11 DPAGT1 DHRS7B ELP4 SH3BGRL3 TIPRL SLC22A23 CCDC22 HIP1 SLIT1 NCOA3 GRPEL2 GFM2 PARVB CFDP1 ID3 LRP2BP IDI1 RNF141 MYBL2 SNTB2 UBE2S DDC NGFR ADK NTS ZKSCAN5 ZNF260 HAUS7 THRB PAX6 PLEKHG3 FANK1 DENND2B PLA2G6 COX7B DEDD2 PCSK1 MARS1 MAP2K1 DNAJA1 TTC4 RFX4 KXD1 SNRNP200 SDCBP GRIPAP1 MFSD8 PBDC1 SGSM1 PRMT5 SSBP3 WLS KBTBD4 USP5 MTERF2 CCDC178 HSP90B1 GTF2A1 MTOR LRRC8D ICA1 TMEM100 DTWD1 ZC3H10 PLK2 PTGR3 UBL3 OR10S1 HMGCR RBM39 LIMS1 ALOXE3 CDIN1 LAPTM4A BLNK SLITRK1 PDSS2 KMT5A IL17RC CDH24 NOL10 ZNF678 ALCAM WDR89 TRIM2 SPECC1 KATNAL1 ZFP37 FOXP1 VAPB CALY PPFIA3 CC2D1A CNRIP1 ABHD2 EBF3 INSIG1 TIAL1 G6PC2 UTS2B NGDN SLC25A42 SGPP1 RGMB R3HCC1L IP6K2 ATG4C SGO1 BCL7B GNL3L MRPS28 RPS29 POC1A CAB39L EYA1 EIF5 PPP2R2C BORCS5 TMCC2 C1orf159 GPRASP1 KATNB1 TATDN1 WDR4 PYM1 PPM1D TOMM40L ZNF24 ZNF689 HEMK1 H3C12 KIRREL3 TOM1L2 TMEM216 SLC34A1 OXR1 CDK16 TMEM126B ZNF521 MCL1 EVI5L SORCS3 JAGN1 PLK3 RBMX CENPU LMO1 PRKCE MACROD1 SYT7 FADD C11orf58 IGHMBP2 UNC5C PANK1 ZFP92 MRPL37 HK1 TMPO PRPS1 SCD PCSK2 KLHL2 TCEAL8 TCF12 RPS27 GNG12 PRPF4 POMGNT1 EPB41L3 PI4KB CACNB2 PCDH10 MID1 RBM47 CLDN2 MTCL3 BAMBI OGT GDE1 CERKL SRRM4 ABCC8 ATG4A LRRC28 TMEM138 CSNK1A1 XKR4 RACGAP1 NUDT21 RBM3 ATP6V0A1 UQCRQ R3HDM2 PDE10A MEIS2 BORCS7 TRIM59 PDX1 CIAO2A PARP2 TTL IRF2BPL ATF7-NPFF CD28 SLC30A8 RAB30 LSR FOSB UFL1 AHCYL1 ANKRD7 MCM3 FRMD4A GPRASP3 NFKBIZ C1orf52 UVRAG SLC2A14 TLE3 ZFAND1 NARS1 CDK8 ORAI2 SUSD4 CCNB1 TUBB CKS2 TUBB2A MEF2D RPS20 HIGD2A LRBA STT3A EAPP MID1IP1 HINT3 DYNLT2 CCT3 LMO3 CRYZ FAM89B TXN RECQL5 OLFML1 CHM EMD TP53 ZNF536 ZC3H4 PCCB LUC7L MAPRE2 C8orf76 ERMARD STAU1 TPCN1 MED14 TUBA1B PTBP3 SESN3 HIKESHI INPP5F ISL1 RSRC1 DDX18 PIGR DPY19L3 RPH3A CHGA GNAQ TAF6 MBTPS2 ALDH3A2 GLUD1 RHOD RNF26 PCDHA8 SPATA17 TRAPPC2B XBP1 OTOP3 AKIRIN1 AGAP1 MYT1 RLIM ZFPM1 DHX38 PPP1R13L DCAF7 ZNF609 SLC31A1 HMBOX1 QTMAN CACNA1C QTRT2 C1GALT1C1 KDM8 SFXN3 KAT14 SP1 UBXN2B KLF7 PPP1R10 SLC44A1 C6orf89 MDH1 TCEAL9 ATP6AP2 H2BC13 NSFL1C HMGN5 UNK SRF MAML3 LHFPL7 CYP51A1 MBNL2 TAF12 POLR2F ANAPC5 CCP110 SEC14L2 CROT PDCD1 PTPN9 PSEN2 ZHX2 OCA2 KATNAL2 UBE3C RPL18A CBFA2T2 ARHGAP15 RAB3IP CACNA1H HNRNPM CEP120 VAMP8 PAIP2 LHPP XYLT1 NPAS3 BNIP1 RUVBL2 TMED8 EZH1 SASS6 SYN1 BAIAP2L1 KIF18A SMG7 FDPS RABGAP1L PAK1 KLF9 NEGR1 CTDP1 RHOF TTC8 CEP97 HIPK2 VIM PIM1 ARMC7 SLC68A1 TES CASP3 TIMM17A TUBGCP3 SYT11 SLC25A14 TM9SF3 PSMB10 SELENOK SYT13 GAST NONO GALNT18 FNBP1 JAK1 ZNF574 PFN2 RFX2 ZBTB33 PGAM1 AK2 TLE1 LRFN2 IQGAP1 RGS7BP PLEKHA4 TMEM179 ERP44 RALBP1 NCEH1 CALR PPME1 IMPA1 MCF2L ESRRG TTR CDK20 CHLSN ECH1 IFT38 SLC5A1 FNDC3B KAT7 ZCCHC12 ZNF207 TOB2 SLC38A10 MB21D2 PNP CEP55 FAM120C MGAT5 MRPL47 RPL3 OCRL CA11 GHR NOPCHAP1 SSBP4 HSPH1 WNK1 HES6 ZNF770 B4GAT1 BACE2 DTX3L EIF2D PPP1CB CLSTN3 PREPL CRYBA2 NHLRC2 GK

Column: mmc4.xls-Suppl_Table_3D-Gene_Name
Caption: mouse genes thus identified, only 15 human homologs are bound by PDX1 (Figure 3D; **Table S3**)  Table S3. Comparison with Published Datasets
Genes (99): ZC3H10 RABGAP1L RETREG1 WLS PSEN2 QTMAN CEP120 GTF2A1 CFDP1 SYT13 TMEM209 MGAT5 THRB ALDH3A2 XBP1 ZBTB3 BAIAP2L1 GK PAK1 UBL3 TTR IRF2BPL WNK1 UFL1 MED19 NFKBIZ TCF12 VIM SPECC1 CENPU TLE3 MAPRE2 PIK3C2G AGAP1 PTBP3 GHR AKIRIN1 PLA2G6 PLEKHG3 NSFL1C MEIS2 H3C12 INPP5F ZCCHC8 LIMS1 HK1 TMEM100 NKX2-2 NEGR1 RBM47 SNTG1 PDX1 MID1 TRIM2 C1orf159 CYP51A1 RAB3IP SGPP1 ALG8 TMPO ZNF609 TCEAL8 MB21D2 NGDN SGSM1 STAU1 LMO1 ABHD2 OGT SLITRK1 HMGCR PPP1CB PCDH10 TLE1 RHOD HINT3 SCD MCL1 PIGR IQGAP1 KATNAL1 SLC44A1 EPC1 C8orf76 CDIN1 RAMP1 ZEB2 GET1 OTOP3 LAPTM4A EYA1 BAMBI NGFR TCEAL9 NCEH1 DPY19L3 SLC20A2 ITM2C AHCYL1

Column: mmc3.xls-Suppl_Table_2A-Gene_Name
Caption: revealed that these selected time points corresponded to unique gene expression signatures (Figure 3A; **Table S2**)  Table S2. Related to Figure 3
Genes (1774): SMAD9 DAZAP1 ZBTB20 NOLC1 TNNC2 PAICS GATA4 ONECUT2 DNAJC22 CTBS TNFRSF10B COL4A1 TMEM144 KLHL24 BCL11B PSG9 TRH EDN1 ETV4 DOCK2 RASIP1 FRZB SERPINE1 MITF SPTLC3 VASN CHD9 RASL11B SP110 PRDM14 FURIN FOXA2 KPNA2 PPM1E BNC2 H1-0 FGA EFHD1 SYT1 GAA CCNG2 YPEL1 TPST2 ZNF589 S100A14 LEFTY2 GAL PARD6A MAN2B2 STX3 PLEKHA6 UGGT2 DPY19L1 MRPS35 CKAP4 CBLB WSCD1 CNR1 ASXL1 SPRED2 FRAS1 LRP11 GINS4 AJUBA SYNCRIP TMT1A TMEM132A RBPJ H4C11 TSLIG3A MAPK13 PKP2 EMG1 GGCX MAPK4 FAM13B GLYCTK MTHFD1 GSE1 FGFR3 DAB2 SPP1 ZNF518B MCOLN3 KHNYN CPN1 CHST4 MED13L VANGL2 SYTL5 SUSD6 SRSF12 VIM LGALS2 DLK1 RHBDD2 CLMP CADM1 APOC1 CRTC3 C1QBP RRS1 TNC CYCS TSPAN1 CHP2 FSTL1 ACE2 MDK GNG4 GSTO2 RRP15 HMGCS2 QPCT ID4 DDX21 ITPR1 LDB2 MCOLN2 IGSF3 TENT5A ZIC3 MPZL1 MOCOS NFE2L2 HOXB8 SLC1A1 TOX AUTS2 EIF5A MOBP CNRIP1 TENT5B GSTA2 KPRP HNRNPM TMEM54 CFTR PRPS1 GPSM3 EPHX3 DPYSL3 UGT2B11 SLCO2A1 CCDC86 CA12 NDRG2 NISCH HAND1 PSTPIP2 HSPA12B BEND4 HEY1 DHX37 URB2 PROS1 ZNF823 FBLN7 ORC1 SPRY4 CADM4 CACNB3 TRPV2 TIMM8A RPRM DAG1 WSB1 RNF128 TACC3 RIN2 WFIKKN1 KLKB1 SLC37A4 GSTT2B EXOSC2 CXCL6 COMT PLA2G4C CD44 ITGA11 SUV39H1 ANKRD1 BICRA SLC39A2 ANPEP SMPDL3B ABLIM3 PTMA DLGAP5 KIF21A LTBP2 MGMT LDHA CAMK2N2 IRS1 SEPHS1 HBQ1 SLC6A15 FBRS LRIG3 DAXX GPC3 NENF IVD NRGN CSF3R IFI16 SCOC TFF3 RPS4Y1 NODAL ZDHHC22 HERC5 CHAC1 RARB CHN1 FGF8 FXYD6 USP3 RNF103 TICAM2 ARMC6 TMEM158 TIPIN PHPT1 HSPG2 CDC25A AURKB RPL36A PRKCB MXD4 DOK4 GALK1 MGAT3 HOXB2 FGG FOLR1 CXCL5 MT1X SLC35D2 WNT5A KDELR2 TRNP1 CHAF1A DUT PLAT ADM NAT8 GGH MFGE8 TNFSF4 MBOAT7 HPRT1 TARS1 APOA1 TMC4 CYP1B1 RSU1 RCC2 TUBB3 ITPRIP PLAAT4 ETV5 MT1M CYBRD1 CHST7 LRRN4 SPTAN1 PSMA2 EPHA2 SERPING1 CAVIN1 AKR1B10 AFP CXCL8 SBSPON ATL3 ANXA4 NOSTRIN ARRB1 SYT6 ATP2B1 PSAT1 F12 GLIPR1L1 UROD DCN CTHRC1 PCK2 LCN15 GSDMD PROM1 SLC25A19 ARHGAP33 ZIC2 MAPK8IP3 MOV10 GPR162 NFKBIA RPH3AL FZD2 FLNB EPSTI1 ECHDC2 PUS1 IGFBP3 MBNL2 SLC39A5 TFPI2 PITPNC1 FBXO34 SOX9 NAALAD2 MAN1C1 MIX23 PPP1R15A TIMM44 IL13RA1 GFPT2 WIPI1 FBN2 MAT2B RBPMS2 EFEMP2 MAMDC2 VENTX AGRN RPRML ARHGEF19 CD248 GATA6 PERP MMP1 AURKC MGST1 ERGIC3 GAD1 NEFH MAGED1 EIF1 PPP1R13B ADD3 RAB25 TCEAL9 KANK4 LIPA SOX11 EMP3 FAM89B BATF3 TLE5 HACD1 IL20RB PCDH20 RCOR2 PID1 AADACL4 FABP5 PLAUR ARK2C MGST2 MKLN1 SLC44A3 POU5F1 GLIPR2 NDFIP1 NT5E ERP27 TRIM25 NOP16 SEPHS2 MCM10 TENT5C SIDT2 CHST14 HDAC6 TSPAN18 TM7SF2 TMEM132D LAGE3 SLC40A1 PPP2R2B PROK2 BMP2 HOXB6 RASD2 MEIS1 KITLG KLHL2 EXPH5 ATP6AP1 FMNL2 GAPDH DUSP5 NKX3-1 GPSM2 LIPG FARP1 TACC1 ID3 TPPP3 TM9SF4 PLTP SOX8 RETREG1 ACVR1B PAPPA PLD5 DNAJB2 CAMK2D ARHGAP4 IER5L ALYREF CRABP2 CDK6 MRPL15 ITM2A TAGLN PLEKHB1 LMNA CHEK2 HSPB8 ZMIZ1 ACOT9 HEY2 SH3BGRL2 NFE2L3 PIPOX NANOG MYL4 APOM HNF1B KIF12 FOXQ1 MCM4 PCED1A CTSC AKR1B1 DARS2 RNF175 IMPA2 SYTL4 ZBTB3 LOXL4 GDF15 IRX2 FAM107B TSPAN6 MTSS1 NMRK2 CGA HMOX1 PHF11 SPATA17 SLC22A4 RBMS2 RTN4IP1 VIL1 ODC1 EXO1 WDR13 NASP DOCK8 KCNS1 MYL7 BUB1 B4GALT6 HPN HOMER2 H2AC6 SLIT3 DNAH1 EPHB3 MRPL35 OSBPL10 NIP7 STOM SCGB3A2 PGF EBF4 DCUN1D5 KDM7A IFI35 JPH1 ADGRG6 RCAN2 AXL LRAT POLR3K CSAD RAP1GAP2 BMP6 SSBP1 PTPRZ1 PDIA5 GATA5 IVNS1ABP KDELR1 ANTXR2 TKT BCAT1 NTF3 DOCK9 CEMIP2 NRCAM CAVIN3 SPARC KCNK12 GNG2 APOBEC3B FOXJ1 TUBA4A ARL4A ACSF2 CCDC112 GPM6A FXYD5 GAP43 ACAT1 GINS3 PLAU UGP2 ZNF649 TGFBR3 ECHDC3 CPT1A L1TD1 MAP3K1 SOX2 ITGA5 POP7 S100A13 BTBD3 EEF2K SLC35A1 GCNT3 RNASEH2A WDR86 RIPK4 KCND2 CKMT1B NINL NQO1 TCEAL7 GRPR MKRN1 RARRES2 PCED1B DCHS1 C1RL SESN3 TERF2IP UCK2 CHCHD4 USP44 TRIM11 CDKN1C ELOA ANOS1 SULF2 POLR3G PLEKHG4 SRPX2 PACC1 RNF150 LUM ADAD2 S100A4 ISL1 ITGAV DENND2C C2CD4B IFITM2 RND1 ABCE1 GYPC TMEM106C HSD17B11 ITPK1 TIMP4 RPS23 EDNRA YARS1 CITED2 NOP2 PSIP1 GPATCH4 IGFBP6 CYP26B1 NEFM KCNG3 APLNR NTHL1 CTSB ZBTB44 KLHL5 MTG1 NMB ACAP1 CDKN2B HDHD5 PTPN13 RCL1 HHEX SLC19A3 RASD1 NABP2 MYO19 ATP23 FKBP5 ZNF177 UBD CD19 ALDH4A1 FAM162B ATP9A MXRA7 CST3 FBLN2 TMEM41B CAMKV SLC29A4 MYO5C NINJ1 CYP24A1 GPR37 MAN1A1 ZNF467 CPS1 HLA-DOA GK TCF4 HYLS1 TGS1 CDCA7 BTG2 SIK1 CKB GADL1 DTL PLK2 IFITM1 TNNC1 NIFK SHTN1 LRATD2 EPHA4 TBX3 PLA2G12B PTGS1 SIRT1 MT1E GFUS HOXA2 PARVA HLA-DMA HOXB5 DEPTOR DPP4 LYSMD2 BAALC CNN3 RASGRP3 SMARCA2 CEBPZ COMMD3 TRIB1 ZSCAN10 KLF9 TGM2 THBS4 PTBP2 PRSS35 SOCS3 SOD2 CCKBR ZC3H12B SC5D KIT SLC1A3 COL4A2 BCL6 TOR1AIP2 TRIM27 COL7A1 TNFRSF11B INS-IGF2 ACSBG1 STC1 GSTT2 BCDIN3D PPP2R5A CA4 UCHL1 GPRC5C HSPA9 SFRP5 MTHFD2 DDT HLA-A LRIG1 PUM3 FLNC PHAX PCNA GARIN5A THBS2 LPXN NPPB MCM2 SOX7 VASH1 ACAA1 KRTCAP3 FHOD1 TSC22D3 IRF1 MBNL3 NIBAN2 BCL11A MAD2L2 DNAL4 KYNU HSPA14 ASS1 PDPN LRP2 RALGDS TSPAN33 ATP7B SNURF GPR19 MAN1A2 TBC1D3I ZNF322 PDGFRB NPM3 DCAF10 PDZD4 DPPA4 TXNIP TNFRSF8 PAQR9 S100A6 STT3B CYTH2 ANKRD35 STK38 RPL34 GLT8D2 SP8 SH3GL3 APP SLITRK4 H2AC20 TST ZNF296 DYNLT3 PPAT MT1G UPK1A BMI1 TMC7 LYPD6B NMU GJB4 MCUB SP5 COL6A3 GMDS HOXA5 FOXA1 BCORL1 CCDC183 ENC1 KIFAP3 TMEM135 SLC37A1 MMP11 MERTK PMVK PPRC1 EPHX2 BMP4 PARM1 F10 LEFTY1 GBX2 RPL22L1 PPP1R16B DDAH2 TMEM126A SOX15 TTC39C PTGES2 DERA GRK5 CTDSPL LMBRD1 SOCS1 PSG4 CDC45 LHFPL4 FSD1 JUND MAPRE3 BACE2 UNG RENBP COL4A6 MYC APOD FHL2 PPIL6 TUFT1 SKAP2 CYP2R1 CYP2S1 DSG2 TSPAN13 BUB1B IL1B WDR12 RHOBTB3 TBC1D23 ELF3 AMFR LARS1 TMEM119 UNC5A LHFPL2 ZFHX3 TTLL12 BOLA2 PIGQ ATF7IP2 RNF145 ALDH5A1 DUSP3 THY1 SLC2A12 PPP1R3C WDR74 JADE2 BAMBI ERRFI1 BBS1 GMNN ZNF664 ISOC2 RPP40 MYLK3 NSG1 NAP1L3 GABRB3 CLC CRYM TEK CDH2 SH3TC1 FNBP1 ACTG2 NR2F2 NPAS1 SH3YL1 CEACAM1 ISX MCM5 CRACR2B GSN VEGFA CYTL1 NECAB1 BOP1 PMM1 MMP15 LSAMP MRTO4 ZBTB33 COL10A1 DDX39A NTM RSPO3 ARHGEF16 MATCAP2 TBC1D3G MPC2 NRROS SLC38A5 CD9 DDC PRRX2 TTC17 RBM3 COL1A2 HMGB3 DENND2B AHNAK CPE FLVCR1 SLC7A7 RFC3 COMTD1 ICAM3 ALDOA LAMA5 ADGRG7 PLIN2 PIMREG LCE2A IGSF11 HAPLN1 CDCA5 JARID2 PFKFB3 MYOZ3 ZBTB16 DNAJC12 ELAPOR2 PDX1 ENTPD4 RPS21 SEMG1 PLAGL1 PSMG4 BRSK1 PRRX1 POFUT2 PSMB10 GHR MAK16 CD93 CDA PRRC2B ZNF91 PAK1IP1 PSRC1 COBL H2AC25 RAPGEF2 PRPS2 YPEL2 TMEM132B SUN2 CA2 RABEPK MTPAP CDH6 B4GALT4 NRIP1 PARP14 TFAP2C CRYBB1 HSPA2 POMGNT1 CYP26A1 CXXC4 TMBIM4 PLA2G3 YAP1 ADCY6 PPP1R14A HSPB6 KCNJ16 FSHR FAM184A CISD1 CAV1 KCTD6 ZMYM6 TNFRSF14 TERF1 GSTA5 CGN MT1F KCNV1 SNCA PTGS2 DPH2 KIF26B JUP NFIX FZD4 PLD1 ZBTB22 RAB3C TWIST2 ZFP42 FDX2 ADAM8 POC1A CCDC92 SGK1 GARRE1 PAK1 GLS2 LFNG TSPAN14 SPIRE1 TRIM24 MBD6 B3GLCT LRP8 RAB11FIP1 MTFP1 SOX17 SOX21 RNF144B LHX1 DDIT3 DMTN AMOT SLC5A6 COTL1 CDRT4 LMCD1 DUSP9 NDFIP2 FCN3 NECTIN3 GARIN1B DACT3 PTPRM HES1 TLCD1 VRK1 ST3GAL5 LYAR DIAPH2 SEZ6L BCL2L1 CDX2 CSPG4 GLIPR1 TRIP13 CBR3 CPD HEPH RBM20 CKMT1A TMEM88 EMP1 TSHZ3 PRKD1 COL1A1 FBLN5 GREM1 SCG3 DNAJB6 ZNF398 FZD6 SERPINB2 ATG3 RAI2 PPP2R2C GPI CXCL1 CRYBA4 ST6GAL1 SYT17 GALNT4 GGTLC2 PEBP1 PNPO A4GALT RAB3B TCTN1 ZDHHC19 GOLGA8B ITPA HDHD3 C1QTNF1 ZWILCH DUSP6 KDR PRND METRN ELAVL1 WDR46 TAPBP CLSTN1 RGS5 DNMT3B RHOC CNIH2 VSNL1 NCOA7 SDC4 DNLZ TAP1 TRIM22 MSX1 VARS1 FAT1 POLR1G OIP5 EPDR1 RDX NAV2 PAQR4 LNX2 TUT4 FGF19 POLR3GL RUVBL1 DSCC1 HAS3 GLB1L3 ABHD12B MRPS16 MIPEP KCTD14 MACROH2A2 PFAS PMEL SORL1 AGMAT APCDD1 GALC GPR160 RAB12 UTP4 APOB STC2 DCLK1 YWHAH ABCA1 SLC2A1 CTSK COL6A2 SLC22A5 DCP1A TFPI PMAIP1 FGFRL1 ARHGEF6 TFB2M CEMIP COL6A1 OLFM1 ANKRD20A1 DCPS ST3GAL6 BEX4 GCLM DSP SNRPN CCL2 TMEM38B RIMS4 RIPOR2 PLK1 KCNE5 PLCE1 SALL3 F2 GSTA1 IFI6 RASSF7 LAMC1 CST1 IL24 FAM124A ASB9 IRF2BP2 C5 PKDCC CAMTA1 TPST1 CABYR CALCOCO2 CLDN10 CLDN3 LIMCH1 ACVRL1 FRMD4A MGLL IFI30 EEF2KMT SLC15A3 TMEM141 CHGA UTF1 ESM1 HCLS1 KCNJ8 P3H2 SPOPL PDK3 MX1 DHDH CDH5 POU5F1B SPATA7 COX7A1 GADD45G FOXK1 SLC35B2 FMOD SH2B3 DPPA2 RFTN1 CYP4X1 JAZF1 SERPINF2 PHF5A PAPSS2 PSME3 RILPL1 RFX6 MACROH2A1 PITX2 PTPN21 IL13RA2 ROR2 PAPSS1 ATP5F1E MYOF FST FERMT1 AMHR2 TBC1D9 GPC6 MRPS17 COL13A1 LRFN4 CD68 TIMP3 IHH TDRD7 BMF UQCRC1 EXT1 PTGIS TF DOK6 ADGRG5 LIPC CMTM8 SLC49A4 PHC1 ATP5PD CCL3L3 TRIML2 UNC5B PRDM1 NPTX2 AASS TMC6 GLI2 CLTRN PARP1 GNRH2 DNALI1 SLC25A12 TMEM123 HBA2 TMEM131L TTC3 MT1H ANKRD24 MEIS3 STMN3 MTTP NHS MTA3 IGF2 RHOU TUSC3 CASP1 SLC30A3 TP53 KATNIP SERINC3 NUP35 CYB5R2 ATP5MC1 PRICKLE1 RGL1 RINL APPL2 SACK1D SCARB2 CSPG5 ITGB5 ACTA2 HEG1 NOL11 MCM6 POLA1 ZIK1 TBC1D4 SPINK1 KCNK13 CTSZ SCG5 IL6 NBPF20 CRYGD UBASH3B FN1 NTS HES4 CST4 RND2 MFSD1 ADGRG2 HMGN5 LETM1 PCSK9 PIGP IGFL3 ALDOC SMAD6 TMPRSS11E DPEP3 CASP3 LY96 SERTAD2 APOA2 TOB1 TTYH1 SCMH1 RRAGD CHD7 HELLS VWA5A VGF VWF KIF1A SLC2A6 GINS2 SUSD1 CDKN3 KCNQ2 IDUA MEIS2 FILIP1L NELL2 APCDD1L BCOR HPDL HAS2 SHC3 TIMM10 FBL JAG1 PAQR7 MPP2 DACT2 EFNA1 ST3GAL1 STARD10 VTN ID2 CCNA1 CASD1 ALDH2 NUDT11 TBX2 TSPAN31 PKNOX2 MALL SDK2 LCE2C SQOR ALDH3A2 ERN1 BAIAP2L2 B4GALT1 PLEKHG3 LGALS1 P4HB NUP88 APOE PCYOX1 SOX3 RPP25 GADD45A ACP5 BSDC1 BRIX1 SIGMAR1 ADGRA2 SPOCD1 FAM89A SLC22A17 PXDN DPPA5 MRPL2 CABLES1 ACTA1 RND3 MRGPRF MYO9A PDE3B CENPU DENND5B FGF2 TNFSF15 PEG10 SLC20A1 ARL4C GRWD1 MSX2 GABRB1 HHLA2 EBNA1BP2 ADAMTS9 WLS ACOT7 EMID1 TLCD4 SAP30 THBS1 TPD52L1 PRKAR1A ARSL ACOX2 NLGN4X ATP1B1 PLXDC2 CSF2 ACKR3 HSPB3 INHBE TMEM106B GBP4 MRPS34 HS6ST2 MCM7 PER2 CERS6 SLC1A5 PRKAB2 CEACAM6 ADGRL4 FAM43A AK2 FMO5 SPRY1 EPB41L2 COL2A1 CD99 UHRF1 COL4A5 OVGP1 MCC CCDC50 EXOSC5 DDAH1 PHLDA2 TMEM145 RRAD RFLNB PNO1 SOX18 KEL KRT8 TRMT1 NUCB2 COL11A1 SLC7A10 CBFB WTIP TMED9 NDUFA9 EGFLAM TCF21 NOP56 FOXD1 GPM6B KRT19 PPFIBP2 FLRT2 CDK2AP1 PHYKPL CRELD1 PYCARD FNDC3B HK1 RFWD3 PCMTD1 CCL7 FOXD3 PRICKLE2 PLP1 SPOCK2 NPW ECPAS NDRG4 PPP1R14B TESC LPP MYO5A MRPL32 KIF13B SERTAD4 LARGE2 TP53INP1 RABGAP1L TSPAN3 PDZK1 NEDD4L HESX1 GPNMB MMP9 GPR176 CCDC126 HS3ST3A1 DSC2 ZCCHC12 MYB TUBB2A SLC7A8 OLIG2 FASTKD1 CACYBP CXCL12 GRM4 CAP2 CHEK1 TOMM40 MECOM NCOA6 P4HA2 COL18A1 PCDH17 S100A16 TALDO1 NBL1 BEND3 DUS3L SRM IDO1 TYRO3 MRPL12 MRPL16 NUP62CL HBA1 ANXA3 VCAN RGS4 HAPLN3 SAT1 CTCFL MATK GDF3 SHISA2 MLKL POLE2 STAMBPL1 TPCN2 CYP2J2 ARHGAP22 MSRB1 FREM2 ESAM HAUS7 SCAND3 PSMB8 GPR68 TMEM170B BIN1 SPINT2 GATA3 HSPB1 RAI1 HIPK2 LAMA1 JAM2 COQ3 LRP5 HOXD1 PRIM1 SYT4 PBX3 ERMP1 RPF2 ATP1A1 GNA14 DHRS3 POLR2L CHAC2 ANGPTL4 PSME2 CMTM3 COLEC12 DNAJA4 CHST3 RIPPLY3 TSKU APLP2 TAP2 HLA-G INSIG2 TCEAL2 PHACTR2 SERPINB7 COL16A1 PYCR2 OSBPL1A YBX2 VPS37D PRSS23 PPIC CDT1 GAR1 PIM2 LGI2 CREB3L2 LINGO1 EPHA1 CRABP1 NECTIN2 KTN1 IL27RA KLHL9 ARSD ARID3A ARHGEF17 KLHL14 SLC13A4 HELZ SNRPD1 CYP27A1 COL9A2 LMO2 EOMES NEU1 H4C12 UGT2B7 WNT11 HSF2 TCL1B LIFR UBE2J1 NBPF10 SKAP1 PIF1 TTR CCNA2 VAMP8 SCPEP1 SEMA3A CCL8 ARHGEF3 FOXA3 AP4B1 HHAT FGB EHD3 COX19 DDX25 VEGFC PTPRF STOX2 RNF125 GRP NXPH2 CDC123 LTBR CNMD TANC1 CTSH PNCK CNN1 LRRC69 LTB BAX ID1 ANKMY2 TMED4 SPRYD4 NUAK2 MRPS30 CAPN13 SOAT2 LRR1 SH3BP4 CDC20 PPAN TMEM185A PHB1 MT1A ADAMTS8 FLRT3 RCN3 VASH2 FOXN3 HSPA5 TIPARP PGAM1 GDE1 PDSS1 IFITM3 NT5C2 ABCC4 HOXB7 GLYATL2 MME LAMB1 LPAR4 NPTX1 TLN2 TRO DBNDD1 CCDC81 KDM6B NDC80 SPRY2 ZSWIM6 SFRP2 DNAJB9 GXYLT1 VEZT MXRA5 CFLAR RPS26 RHPN2 CPXM1 APLP1 RDH12 SESTD1 FRS3 ACTN3 NME1 GJA4 IGSF21 FERMT2 KBTBD8 MMP3 NBPF8 OSR1 WDR4 KAT6A CLIP1 RBP1 KANSL3 GAS6 CYB5A CBR1 FAM162A UGT2B28 RIMKLA BOLA3 FAM120B MMP25 DRAM2 MNX1 FCHO1 UPP1 STMN2 PCBD1 TRIM17 LCOR CEBPA ZNRD2 PRRG1 HABP2 TSPO GART NOCT SERPINB6 TMPRSS2 TNFRSF21 GPX2 LGALS3 SLC25A18 ITLN2 LY6E GGT1 SLC7A1 CHCHD3
